Gene lists read by software from the paper's tables and supplementary files (Rummagene). Names were converted to human gene symbols, whatever the organism studied; row order is not kept.

Genes (11): SUV39H1, SMYD2, KMT5A, KDM6B, KMT2A, PRMT1, SETD7, DOT1L, EZH2, PRMT5, PRMT3
Column: fphar-16-1678812.nxml-TABLE_1-Involved_methyltransferases

Genes (7): EZH2, SMYD2, PRMT1, SETD7, PRMT3, DOT1L, KDM6A
Column: fphar-16-1678812.nxml-TABLE_2-Targets

Genes (9): BLOC1S1, HDAC6, SIRT1, HDAC9, HDAC8, KAT2B, HDAC1, SIRT3, HDAC3
Column: fphar-16-1678812.nxml-TABLE_3-Involved_enzymes

Genes (10): SIRT3, HDAC6, HDAC8, HDAC11, HDAC2, HDAC3, EP300, HDAC4, HDAC1, KAT2B
Column: fphar-16-1678812.nxml-TABLE_4-Targets

Genes (17): USP10, NEDD4L, SMURF1, USP38, USP25, FBXW7, TRAF6, USP47, USP11, TRIM13, USP22, VHL, TRIM29, CYLD, RBBP6, HUWE1, USP7
Column: fphar-16-1678812.nxml-TABLE_5-InvolvedEnzymes

Genes (6): LOXL2, UMOD, OGT, CYP27B1, YAP1, FGF23
Column: fphar-16-1678812.nxml-TABLE_7-Involved_proteins

Paper: PMC12540487
